Gene lists read by software from the paper's tables and supplementary files (Rummagene). Names were converted to human gene symbols, whatever the organism studied; row order is not kept.

Genes (5): TLR2, TLR3, TLR7, TLR8, TLR9
Column: JIR2021-9912188.nxml--Target_TLR
Caption: carcinoma [137]. More recent published results on clinical investigation of TLR agonists in cancer (**Table 2**)  Clinical studies on the application of TLR agonists for cancer treatment published since 2016TLR2TLR3Peptide-pulsed DCsTLR3, TLR4TLR4 TLR9TLR7TLR8TLR9

Paper: PMC8166496
